Source: Rummagene, which extracts columns of genes from supplementary tables. Genes are given as human symbols even where the study used another organism, and not in the table's order.

Genes (6): C7, C6, C4A, C2, C5, C3
Column: mmc3.docx-1-Subjects_NO
Caption: Supplemental Information for Inhibition of Nwd1 activity attenuates neuronal hyperexcitability and GluN2B phosphorylation in the hippocampus

Paper: PMC6796588
